Paper: PMC1713250
Source: Rummagene, which extracts columns of genes from supplementary tables. Genes are given as human symbols even where the study used another organism, and not in the table's order.

Column: 1476-4598-5-70.nxml--GENE_SYMBOL
Caption: predicted gene targets. Comparing the lists of the miRNA targets and differentially expressed genes, 1**5**  miRNAs and Predicted TargetsIFI44TXNIPCCNG1TRIM4HTRA1PNPLA2YWHAECYP2D6ZNF329Down-regulated GenesTPM1NPM1RAB32FGFBP1DROSHA
Genes (19): PTRH2, TPM1, NPM1, RAB32, DROSHA, POMT2, ARL4A, PSMD2, DCTN5, TFRC, CSRP1, PSMC1, TXNRD1, NPRL3, FGFBP1, SLX9, TPM3, ITK, RNF126

Column: 1476-4598-5-70.nxml--Up-regulated_Genes
Genes (14): PNPLA2, DROSHA, IFI44, FGFBP1, YWHAE, TXNIP, ZNF329, HTRA1, CYP2D6, TPM1, RAB32, NPM1, TRIM4, CCNG1
